Paper: PMC5783517
Source: Rummagene, which extracts columns of genes from supplementary tables. Genes are given as human symbols even where the study used another organism, and not in the table's order.

Column: mmr-17-02-2982.nxml--Gene_symbol
Caption: gene sets under the threshold of Fi=0.47 were selected, and 24 genes were identified (**Table I**)  List of 24 signature genesADACC2D2AC9ORF102PRSS12TNXBSLC11A1GAPVD1THBS1C19ORF53IGSF10PLGLB2ROD1AGPAT2SESN3CSNK1G1HMGN3SLC2A3FAM161ADDX31JMJD6PPAP2BYEATS2SERTAD4NAPEPLD
Genes (22): SESN3, CC2D2A, TNXB, PLPP3, PTBP3, GAPVD1, JMJD6, SLC11A1, CSNK1G1, YEATS2, SLC2A3, HMGN3, NAPEPLD, PLGLB2, ADA, THBS1, IGSF10, PRSS12, FAM161A, AGPAT2, DDX31, SERTAD4
